Source: Rummagene, which extracts columns of genes from supplementary tables. Genes are given as human symbols even where the study used another organism, and not in the table's order.

Genes (6): CCR5, CCR7, GAPDH, PPIA, TBX21, XCR1
Column: 6467375.f1.docx-1-Gene
Caption: Table S1: Monoclonal antibodies used for the flow cytometric analysis in this study.Table S2: Primer sequences for PCR

Paper: PMC4804096
